Paper: PMC9892654
Source: Rummagene, which extracts columns of genes from supplementary tables. Genes are given as human symbols even where the study used another organism, and not in the table's order.

Column: Table2.XLSX-DEG_expression-GeneName; Table2.XLSX-DEG_pvals-DEGs
Caption: Click here for additional data file
Genes (157): ABHD10, ACAD8, ACBD5, ACTR10, ADI1, AGO2, ANP32B, AQP1, ARL15, ARSA, ATP5F1D, BAIAP2L1, BOP1, BROX, C1R, C1orf116, CAMK1, CDK2, CHDH, CHMP1A, CHMP6, CNPY4, COG7, COL14A1, COL21A1, COX20, CRELD1, CSNK1D, CTSD, CTSG, CTSZ, CXADR, DBN1, DDX18, DEFA4, DHTKD1, DHX30, DNAJC19, DPT, DPYSL3, ERGIC2, EWSR1, EXOSC4, FDFT1, FHIP2A, FKBP5, FMOD, FNTA, FXYD3, GBP1, GCA, GCSH, GDAP1, GLB1, GSTM4, GTF3C4, HADH, HLA-A, HNRNPDL, HNRNPH3, HSPA12A, HSPE1, IGFBP7, KDM1A, KGD4, KIAA1217, KLC4, LANCL2, LAP3, LCN2, LIMS2, LMNB1, LMNB2, LMO7, LPP, LRCH1, LRPAP1, LUM, LYZ, MAK16, MBNL2, MDH2, MRPL15, MRPL21, MRTO4, MTA1, MYCBP, MYDGF, NAA50, NAP1L1, NAT10, NDUFAB1, NDUFS8, NECTIN2, NIPSNAP3A, NSUN2, NUDT5, NUP188, OGN, OLFM4, PABPC4, PDS5A, PLOD3, PODN, PPFIBP1, PPM1F, PRELP, PRPF19, PRRC1, PRUNE2, PTBP3, PYCARD, PYGM, RAB4B, RABGAP1, RBBP9, RBM17, RCC2, REEP6, RNF20, RPLP2, S100A11, S100A12, S100A8, S100A9, S100P, SCD, SCYL2, SEPTIN8, SF3B6, SFXN2, SIGIRR, SLC7A1, SNRPB2, SNRPF, SOD3, SORBS3, SRSF7, ST6GAL1, STX3, SYNJ2BP, TACC1, TBL3, TFG, THYN1, TJP2, TK2, TRIM29, TRIM47, TXNDC17, TXNDC5, TXNRD2, VPS11, VPS25, YARS1, YBX3, ZFYVE21

Column: DataSheet1.DOCX-0-
Caption: Click here for additional data file
Genes (5): AQP1, RBM17, SEPTIN8, TRIM47, VPS25

Column: DataSheet1.DOCX-1-Gene
Caption: Click here for additional data file
Genes (8): AQP1, GAPDH, MKI67, RBM17, SEPTIN8, TRIM47, TUBA1B, VPS25

Column: Table3.XLSX-1-Var1
Caption: Click here for additional data file
Genes (16): ACTR10, AQP1, CDK2, CNPY4, FDFT1, IGFBP7, LANCL2, NUP188, RBM17, RCC2, SEPTIN8, SORBS3, SYNJ2BP, TACC1, TRIM47, VPS25

Column: Table3.XLSX-2-Var1
Caption: Click here for additional data file
Genes (15): ACTR10, AQP1, CDK2, CNPY4, FDFT1, IGFBP7, LANCL2, NUP188, RBM17, SEPTIN8, SORBS3, SYNJ2BP, TACC1, TRIM47, VPS25

Column: Table3.XLSX-2-Var2; Table3.XLSX-3-Var3
Caption: Click here for additional data file
Genes (14): ACTR10, AQP1, CDK2, CNPY4, FDFT1, IGFBP7, LANCL2, NUP188, RBM17, RCC2, SEPTIN8, SYNJ2BP, TRIM47, VPS25

Column: Table3.XLSX-3-Var1
Caption: Click here for additional data file
Genes (14): AQP1, CDK2, CNPY4, FDFT1, IGFBP7, LANCL2, NUP188, RBM17, SEPTIN8, SORBS3, SYNJ2BP, TACC1, TRIM47, VPS25

Column: Table3.XLSX-3-Var2
Caption: Click here for additional data file
Genes (14): ACTR10, AQP1, CDK2, CNPY4, FDFT1, IGFBP7, LANCL2, NUP188, RBM17, SEPTIN8, SYNJ2BP, TACC1, TRIM47, VPS25

Column: Table3.XLSX-4-Var1
Caption: Click here for additional data file
Genes (13): AQP1, CDK2, CNPY4, FDFT1, IGFBP7, NUP188, RBM17, SEPTIN8, SORBS3, SYNJ2BP, TACC1, TRIM47, VPS25

Column: Table3.XLSX-4-Var2
Caption: Click here for additional data file
Genes (13): AQP1, CDK2, CNPY4, FDFT1, IGFBP7, LANCL2, NUP188, RBM17, SEPTIN8, SYNJ2BP, TACC1, TRIM47, VPS25

Column: Table3.XLSX-4-Var3
Caption: Click here for additional data file
Genes (13): ACTR10, AQP1, CDK2, CNPY4, FDFT1, IGFBP7, LANCL2, NUP188, RBM17, SEPTIN8, SYNJ2BP, TRIM47, VPS25

Column: Table3.XLSX-4-Var4
Caption: Click here for additional data file
Genes (13): ACTR10, AQP1, CNPY4, FDFT1, IGFBP7, LANCL2, NUP188, RBM17, RCC2, SEPTIN8, SYNJ2BP, TRIM47, VPS25

Column: Table3.XLSX-5-Var1
Caption: Click here for additional data file
Genes (12): AQP1, CDK2, CNPY4, FDFT1, IGFBP7, NUP188, RBM17, SEPTIN8, SORBS3, SYNJ2BP, TACC1, TRIM47

Column: Table3.XLSX-5-Var2
Caption: Click here for additional data file
Genes (12): AQP1, CDK2, CNPY4, FDFT1, IGFBP7, NUP188, RBM17, SEPTIN8, SYNJ2BP, TACC1, TRIM47, VPS25

Column: Table3.XLSX-5-Var3
Caption: Click here for additional data file
Genes (12): AQP1, CDK2, CNPY4, FDFT1, IGFBP7, LANCL2, NUP188, RBM17, SEPTIN8, SYNJ2BP, TRIM47, VPS25

Column: Table3.XLSX-5-Var4
Caption: Click here for additional data file
Genes (12): ACTR10, AQP1, CNPY4, FDFT1, IGFBP7, LANCL2, NUP188, RBM17, SEPTIN8, SYNJ2BP, TRIM47, VPS25

Column: Table3.XLSX-5-Var5
Caption: Click here for additional data file
Genes (12): ACTR10, CNPY4, FDFT1, IGFBP7, LANCL2, NUP188, RBM17, RCC2, SEPTIN8, SYNJ2BP, TRIM47, VPS25

Column: Table3.XLSX-6-Var1
Caption: Click here for additional data file
Genes (11): AQP1, CDK2, CNPY4, FDFT1, IGFBP7, NUP188, RBM17, SEPTIN8, SORBS3, SYNJ2BP, TACC1

Column: Table3.XLSX-6-Var2
Caption: Click here for additional data file
Genes (11): AQP1, CDK2, CNPY4, FDFT1, IGFBP7, NUP188, RBM17, SEPTIN8, SYNJ2BP, TACC1, TRIM47

Column: Table3.XLSX-6-Var3
Caption: Click here for additional data file
Genes (11): AQP1, CDK2, CNPY4, FDFT1, IGFBP7, NUP188, RBM17, SEPTIN8, SYNJ2BP, TRIM47, VPS25

Column: Table3.XLSX-6-Var4
Caption: Click here for additional data file
Genes (11): AQP1, CNPY4, FDFT1, IGFBP7, LANCL2, NUP188, RBM17, SEPTIN8, SYNJ2BP, TRIM47, VPS25

Column: Table3.XLSX-6-Var5
Caption: Click here for additional data file
Genes (11): ACTR10, CNPY4, FDFT1, IGFBP7, LANCL2, NUP188, RBM17, SEPTIN8, SYNJ2BP, TRIM47, VPS25

Column: Table3.XLSX-6-Var6
Caption: Click here for additional data file
Genes (11): ACTR10, CNPY4, IGFBP7, LANCL2, NUP188, RBM17, RCC2, SEPTIN8, SYNJ2BP, TRIM47, VPS25

Column: Table3.XLSX-7-Var1
Caption: Click here for additional data file
Genes (10): AQP1, CDK2, CNPY4, FDFT1, IGFBP7, NUP188, SEPTIN8, SORBS3, SYNJ2BP, TACC1

Column: Table3.XLSX-7-Var2
Caption: Click here for additional data file
Genes (10): AQP1, CDK2, CNPY4, FDFT1, IGFBP7, NUP188, RBM17, SEPTIN8, SYNJ2BP, TACC1

Column: Table3.XLSX-7-Var3
Caption: Click here for additional data file
Genes (10): AQP1, CDK2, CNPY4, FDFT1, IGFBP7, NUP188, RBM17, SEPTIN8, SYNJ2BP, TRIM47

Column: Table3.XLSX-7-Var4
Caption: Click here for additional data file
Genes (10): AQP1, CNPY4, FDFT1, IGFBP7, NUP188, RBM17, SEPTIN8, SYNJ2BP, TRIM47, VPS25

Column: Table3.XLSX-7-Var5
Caption: Click here for additional data file
Genes (10): CNPY4, FDFT1, IGFBP7, LANCL2, NUP188, RBM17, SEPTIN8, SYNJ2BP, TRIM47, VPS25

Column: Table3.XLSX-7-Var6
Caption: Click here for additional data file
Genes (10): ACTR10, CNPY4, IGFBP7, LANCL2, NUP188, RBM17, SEPTIN8, SYNJ2BP, TRIM47, VPS25

Column: Table3.XLSX-7-Var7
Caption: Click here for additional data file
Genes (10): ACTR10, CNPY4, IGFBP7, LANCL2, NUP188, RBM17, RCC2, SEPTIN8, TRIM47, VPS25

Column: Table3.XLSX-8-Var1
Caption: Click here for additional data file
Genes (9): AQP1, CDK2, CNPY4, FDFT1, IGFBP7, NUP188, SORBS3, SYNJ2BP, TACC1

Column: Table3.XLSX-8-Var2
Caption: Click here for additional data file
Genes (9): AQP1, CDK2, CNPY4, FDFT1, IGFBP7, NUP188, SEPTIN8, SYNJ2BP, TACC1

Column: Table3.XLSX-8-Var3
Caption: Click here for additional data file
Genes (9): AQP1, CDK2, CNPY4, FDFT1, IGFBP7, NUP188, RBM17, SEPTIN8, SYNJ2BP

Column: Table3.XLSX-8-Var4
Caption: Click here for additional data file
Genes (9): AQP1, CNPY4, FDFT1, IGFBP7, NUP188, RBM17, SEPTIN8, SYNJ2BP, TRIM47

Column: Table3.XLSX-8-Var5
Caption: Click here for additional data file
Genes (9): CNPY4, FDFT1, IGFBP7, NUP188, RBM17, SEPTIN8, SYNJ2BP, TRIM47, VPS25

Column: Table3.XLSX-8-Var6
Caption: Click here for additional data file
Genes (9): CNPY4, IGFBP7, LANCL2, NUP188, RBM17, SEPTIN8, SYNJ2BP, TRIM47, VPS25

Column: Table3.XLSX-8-Var7
Caption: Click here for additional data file
Genes (9): ACTR10, CNPY4, IGFBP7, LANCL2, NUP188, RBM17, SEPTIN8, TRIM47, VPS25

Column: Table3.XLSX-8-Var8
Caption: Click here for additional data file
Genes (9): ACTR10, CNPY4, LANCL2, NUP188, RBM17, RCC2, SEPTIN8, TRIM47, VPS25

Column: Table3.XLSX-9-Var1
Caption: Click here for additional data file
Genes (8): AQP1, CDK2, FDFT1, IGFBP7, NUP188, SORBS3, SYNJ2BP, TACC1

Column: Table3.XLSX-9-Var2
Caption: Click here for additional data file
Genes (8): AQP1, CDK2, CNPY4, FDFT1, IGFBP7, NUP188, SYNJ2BP, TACC1

Column: Table3.XLSX-9-Var3
Caption: Click here for additional data file
Genes (8): AQP1, CDK2, CNPY4, FDFT1, IGFBP7, NUP188, SEPTIN8, SYNJ2BP

Column: Table3.XLSX-9-Var4
Caption: Click here for additional data file
Genes (8): AQP1, CNPY4, FDFT1, IGFBP7, NUP188, RBM17, SEPTIN8, SYNJ2BP

Column: Table3.XLSX-9-Var5
Caption: Click here for additional data file
Genes (8): CNPY4, FDFT1, IGFBP7, NUP188, RBM17, SEPTIN8, SYNJ2BP, TRIM47

Column: Table3.XLSX-9-Var6
Caption: Click here for additional data file
Genes (8): CNPY4, IGFBP7, NUP188, RBM17, SEPTIN8, SYNJ2BP, TRIM47, VPS25

Column: Table3.XLSX-9-Var7
Caption: Click here for additional data file
Genes (8): CNPY4, IGFBP7, LANCL2, NUP188, RBM17, SEPTIN8, TRIM47, VPS25

Column: Table3.XLSX-9-Var8
Caption: Click here for additional data file
Genes (8): ACTR10, CNPY4, LANCL2, NUP188, RBM17, SEPTIN8, TRIM47, VPS25

Column: Table3.XLSX-9-Var9
Caption: Click here for additional data file
Genes (8): ACTR10, CNPY4, LANCL2, RBM17, RCC2, SEPTIN8, TRIM47, VPS25

Column: Table3.XLSX-10-Var1
Caption: Click here for additional data file
Genes (7): AQP1, CDK2, FDFT1, IGFBP7, SORBS3, SYNJ2BP, TACC1

Column: Table3.XLSX-10-Var2
Caption: Click here for additional data file
Genes (7): AQP1, CDK2, FDFT1, IGFBP7, NUP188, SYNJ2BP, TACC1

Column: Table3.XLSX-10-Var3
Caption: Click here for additional data file
Genes (7): AQP1, CDK2, CNPY4, FDFT1, IGFBP7, NUP188, SYNJ2BP

Column: Table3.XLSX-10-Var4
Caption: Click here for additional data file
Genes (7): AQP1, CNPY4, FDFT1, IGFBP7, NUP188, SEPTIN8, SYNJ2BP

Column: Table3.XLSX-10-Var5
Caption: Click here for additional data file
Genes (7): CNPY4, FDFT1, IGFBP7, NUP188, RBM17, SEPTIN8, SYNJ2BP

Column: Table3.XLSX-10-Var6
Caption: Click here for additional data file
Genes (7): CNPY4, IGFBP7, NUP188, RBM17, SEPTIN8, SYNJ2BP, TRIM47

Column: Table3.XLSX-10-Var7
Caption: Click here for additional data file
Genes (7): CNPY4, IGFBP7, NUP188, RBM17, SEPTIN8, TRIM47, VPS25

Column: Table3.XLSX-10-Var8
Caption: Click here for additional data file
Genes (7): CNPY4, LANCL2, NUP188, RBM17, SEPTIN8, TRIM47, VPS25

Column: Table3.XLSX-10-Var9
Caption: Click here for additional data file
Genes (7): ACTR10, CNPY4, LANCL2, RBM17, SEPTIN8, TRIM47, VPS25

Column: Table3.XLSX-10-Var10
Caption: Click here for additional data file
Genes (7): ACTR10, LANCL2, RBM17, RCC2, SEPTIN8, TRIM47, VPS25

Column: Table3.XLSX-11-Var1
Caption: Click here for additional data file
Genes (6): AQP1, CDK2, FDFT1, SORBS3, SYNJ2BP, TACC1

Column: Table3.XLSX-11-Var2
Caption: Click here for additional data file
Genes (6): AQP1, CDK2, FDFT1, IGFBP7, SYNJ2BP, TACC1

Column: Table3.XLSX-11-Var3
Caption: Click here for additional data file
Genes (6): AQP1, CDK2, FDFT1, IGFBP7, NUP188, SYNJ2BP

Column: Table3.XLSX-11-Var4
Caption: Click here for additional data file
Genes (6): AQP1, CNPY4, FDFT1, IGFBP7, NUP188, SYNJ2BP

Column: Table3.XLSX-11-Var5
Caption: Click here for additional data file
Genes (6): CNPY4, FDFT1, IGFBP7, NUP188, SEPTIN8, SYNJ2BP

Column: Table3.XLSX-11-Var6
Caption: Click here for additional data file
Genes (6): CNPY4, IGFBP7, NUP188, RBM17, SEPTIN8, SYNJ2BP

Column: Table3.XLSX-11-Var7
Caption: Click here for additional data file
Genes (6): CNPY4, IGFBP7, NUP188, RBM17, SEPTIN8, TRIM47

Column: Table3.XLSX-11-Var8
Caption: Click here for additional data file
Genes (6): CNPY4, NUP188, RBM17, SEPTIN8, TRIM47, VPS25

Column: Table3.XLSX-11-Var9
Caption: Click here for additional data file
Genes (6): CNPY4, LANCL2, RBM17, SEPTIN8, TRIM47, VPS25

Column: Table3.XLSX-11-Var10
Caption: Click here for additional data file
Genes (6): ACTR10, LANCL2, RBM17, SEPTIN8, TRIM47, VPS25

Column: Table3.XLSX-11-Var11
Caption: Click here for additional data file
Genes (6): ACTR10, LANCL2, RBM17, RCC2, TRIM47, VPS25

Column: Table3.XLSX-12-Var1
Caption: Click here for additional data file
Genes (5): AQP1, CDK2, FDFT1, SORBS3, TACC1

Column: Table3.XLSX-12-Var2
Caption: Click here for additional data file
Genes (5): AQP1, CDK2, FDFT1, SYNJ2BP, TACC1

Column: Table3.XLSX-12-Var3
Caption: Click here for additional data file
Genes (5): AQP1, CDK2, FDFT1, IGFBP7, SYNJ2BP

Column: Table3.XLSX-12-Var4
Caption: Click here for additional data file
Genes (5): AQP1, FDFT1, IGFBP7, NUP188, SYNJ2BP

Column: Table3.XLSX-12-Var5
Caption: Click here for additional data file
Genes (5): CNPY4, FDFT1, IGFBP7, NUP188, SYNJ2BP

Column: Table3.XLSX-12-Var6
Caption: Click here for additional data file
Genes (5): CNPY4, IGFBP7, NUP188, SEPTIN8, SYNJ2BP

Column: Table3.XLSX-12-Var7
Caption: Click here for additional data file
Genes (5): CNPY4, IGFBP7, NUP188, RBM17, SEPTIN8

Column: Table3.XLSX-12-Var8
Caption: Click here for additional data file
Genes (5): CNPY4, NUP188, RBM17, SEPTIN8, TRIM47

Column: Table3.XLSX-12-Var9
Caption: Click here for additional data file
Genes (5): CNPY4, RBM17, SEPTIN8, TRIM47, VPS25

Column: Table3.XLSX-12-Var10
Caption: Click here for additional data file
Genes (5): LANCL2, RBM17, SEPTIN8, TRIM47, VPS25

Column: Table3.XLSX-12-Var11
Caption: Click here for additional data file
Genes (5): ACTR10, LANCL2, RBM17, TRIM47, VPS25

Column: Table3.XLSX-12-Var12
Caption: Click here for additional data file
Genes (5): ACTR10, LANCL2, RCC2, TRIM47, VPS25
